Paper: PMC4902919
Gene lists read by software from the paper's tables and supplementary files (Rummagene). Names were converted to human gene symbols, whatever the organism studied; row order is not kept.

Column: 13075_2016_Article_1033.nxml--Gene_symbol
Caption: resulted in significant changes in the expression of genes involved in lipid metabolism (Table **4**)  Changes in expression of the genes involved in lipid metabolism in patients with polymyositis or dermatomyositis after immunosuppressive treatmentLipid transport and uptakeFABP7ABCD2APOL6Lipid accumulation and lipolysisSCDCIDECCERS3CES1MSTNCNR1LPLLIPEACSL3LSDP5SPHK1
Genes (14): MSTN, CERS3, PLIN5, FABP7, ABCD2, CES1, ACSL3, APOL6, CNR1, LPL, CIDEC, SCD, SPHK1, LIPE
